Paper: PMC5423010 (part 2 of 2)
Source: Rummagene, which extracts columns of genes from supplementary tables. Genes are given as human symbols even where the study used another organism, and not in the table's order.

Column: 12859_2017_1672_MOESM6_ESM.xlsx-Validated_miRSponge_interaction-ceRNA1
Caption: total, we have obtained 99 experimentally validated miRNA sponge interactions (details in Additional file **6**)  Experimentally validated miRNA sponge interactions. The number of experimentally validated miRNA sponge interactions is 99. (XLSX 11 kb)
Genes (37): RBFOX2 CTBP2 RUNX1 MTDH KLF6 CDC42 POU5F1B LRCH1 CCDC6 ZEB2 JARID2 DKK1 AFF1 VAPA ABHD13 TNKS2 SERINC1 SLC71A1 HMGA2 HIF1A ZNF460 CNOT6L COL1A1 TAF5 VEGFA STAT3 FN1 VCAN DCLK1 FOXO3B CD34 MBNL1 RAP1B NRAS RB1 IGF1R ROCK2

Column: 12859_2017_1672_MOESM6_ESM.xlsx-Validated_miRSponge_interaction-ceRNA2
Genes (46): BCAS4 ZEB1 CD44 IGF2 BMI1 NANOG MEF2C TGFBR3 SOX2 SNAI1 ELAVL1 BACE1 BCL2 KRAS ZEB2 TAPBP RB1 CDK4 ATXN7 N4BP2 STAT3 RUNX1 IGF1 PDGFRA PTEN IGF1R CTNNB1 HMGA2 CDC6 PRKACB GJA1 MAML1 SHISA7 PNPLA3 RAP1B TGFBI VCAN PHB2 VEGFA FOXO3 PLXNA4 IMP3 E2F3 MYD88 ROCK2 JUNB

Column: 12859_2017_1672_MOESM5_ESM.xlsx-Network_of_Module_5-Molecular_A
Caption: network of Module 2 is not shown and can be seen in Additional file **5**  BRCA-related miRSCoPPI sub-network in Module 5. The BRCA-related miRSCoPPI sub-network consists of 5075 miRNA sponge interactions, 718 PPIs and 46 lncRNA-target interactions. (XLSX 96 kb)
Genes (269): NFIX ODF2L ESR2 ATF1 SOX10 EPHB4 FBXL7 MMP2 TACC1 SPG7 AKAP9 SOX13 GFRA1 LRP2 CAMLG ITPK1 CCND2 CCN2 GNS MCPH1 PALM PPM1D SACS CAV2 LIMK2 RARB NCOA1 TIMP3 LDB2 GFOD1 JMY LSP1 NPTX1 NFIC APC TIMP2 RND3 SATB1 PLD1 ATRX KCTD9 CLU NOVA1 ABCA1 DACH1 APBB2 CREB1 NDRG2 VLDLR FKBP5 DLL1 PTX3 REV1 BCL2 GATA6 HIPK1 MEF2C CD36 RTN4 EDNRB INHBB EHF PEX12 LRP10 RASD1 FXYD3 IL13 CRY2 IREB2 SNN PER2 HIC1 SOX8 MXI1 ABL1 IGF1 AKT2 KLHL2 IFRD1 TRIM2 DKK3 PTPRE BNIP2 RECK FOXC1 ITPR1 GIT2 KIF1B REST ROCK2 THRSP LATS2 BMP6 BMPR2 RBL2 LEPR CD68 AHR PNRC1 IL1R1 PDCD4 CDK6 SRA1 CXCL2 TOB1 TNKS2 CCN4 MPP2 TCF7 PPARA LRP1 SDC2 ADH1B BLCAP LATS1 CLIC4 AXIN2 MBP SNRK MET AFF3 TBX3 SMAD4 MYO9A NEK7 HLF RGS5 TBX2 POLI MBD1 PARD3 MMP15 NMT2 IRS2 SPOP TAL1 VRK2 EGR2 LRIG1 GNA12 KLF11 MYLIP DLG1 NDRG1 LPIN1 PTPRG SASH1 CEBPG CCN1 PHKG2 SMAD5 STC2 ANK3 STRN3 FLOT2 PARVB RAP1B PLK2 CTBP2 EIF1 GRB10 PEA15 RRAS2 MDM4 HHEX GRIP1 PKP1 MBL2 KLK7 NOS3 FGL2 PTEN RUNX3 NFIB ROCK1 TGFB3 DAB2 PNRC2 BTG2 MEF2A NEK9 ETS1 IGF2 HTRA1 SOCS3 SOX9 NRP1 KLF4 MKNK2 RIOK3 SSBP2 TRPM7 MINK1 DSC2 SMAD7 EFNB1 FGFR1 HGF TLE4 REV3L RTN1 TIA1 MAP1B ROR1 FBXW7 MPDZ SRPX HEY1 TAF1 ID4 CALD1 SON PTPRT AGTR1 SNTB2 KLF10 GBP2 EGR1 BACH1 GOSR1 ELMO1 RGL1 TLR4 SNAI1 MEIS2 PDGFB LDLR FBXL5 KLF5 NR4A1 PML KLK6 CCND3 BAZ2B DSG2 DMTF1 BMP7 IL1B GEM PER1 PDPK1 AIG1 JUN SELENOP ACACA STAT6 IRS1 MPZL1 NTRK2 EPHA2 MTUS1 DSC3 NCOR1 SMAD3 KLF6 POLK CAV1 IL1A RSU1 LZTR1 PRDM2 WWP1 ITSN2 GULP1 RBMS1 PISD MEST NBEA BNC1

Column: 12859_2017_1672_MOESM5_ESM.xlsx-Network_of_Module_5-Molecular_B
Genes (273): BTG2 PDGFB RGL1 NRP1 PER1 KLF5 CXCL2 CALCR ELMO1 CCND2 CTCFL GFOD1 RARB NDRG1 BLCAP SNTB2 NR4A1 SASH1 EIF1 PEX12 NOVA1 KLK6 IL1B PTPRG SMAD3 PPM1D APBB2 ITPR1 ITSN2 LIMK2 MAP1B POLK KLF11 PLK2 UBE2B SACS NFIB CRIP2 ODF2L ROR1 PML MBD1 INSR GRIP1 GOSR1 PTX3 REST HIC1 DLL1 CCN2 CLIC4 TNKS2 SRPX TRPM7 IFRD1 EPHB3 SMAD5 RAP1B PLD1 CREB1 RUNX3 CAV1 RND3 VLDLR TCF7 HHEX JUN PER2 CCND3 CCN1 NEK7 PTPRT PNRC2 KLHL2 MEF2A FOXC1 STC2 WASF3 SOX13 TIMP2 DAB2 BMP6 TBX3 RBMS1 CDK6 KLK7 EDNRB LEPR MEIS2 SOCS3 ID4 LDB2 EFNB1 SSBP2 SNRK GATA6 YPEL5 LRP2 REV3L PARD3 RECK PARVB MEF2C NPTX1 ABL1 FGFR1 PDPK1 AKAP9 MMP2 EGR1 MPZL1 NBEA KLF6 VRK2 PHKG2 ATRX NTRK2 RASD1 LPIN1 FGL2 IL13 SOX9 FBXL5 NCOA1 MDM4 RTN1 FBXL7 AXIN2 ITPK1 LATS1 EGR2 DACH1 RBL2 SATB1 NCOR1 TGFB3 IREB2 MPP2 CAP2 NDRG2 KLF10 RGS5 TBX2 TIMP3 BMP7 KIF1B REV1 SNAI1 AKT2 PNRC1 DLG1 IRS1 STAT6 AFF3 BAZ2B PRDM2 IL1R1 ESR2 TAL1 DSC3 EPHA2 RIOK3 GNA12 PLCB2 PEA15 PKP1 TACC1 POLI TLE4 LZTR1 ETS1 MPDZ FLOT2 CRY2 MMP15 CEBPG CAMLG CD68 LRP1 SNN PPARA IL1A ACACA LRIG1 BMPR2 APC LDLR RSU1 PDCD4 MET GIT2 GBP2 NFIC RRAS2 PTPRE PTEN HIPK1 TLR4 DSC2 MADD MBP DSG2 KCTD9 MTUS1 HTRA1 WWP1 GULP1 HEY1 SPG7 SOX10 RTN4 FBXW7 TRIM2 ROCK1 LRP10 GRB10 BNIP2 SELENOP YPEL2 SPOP SOX8 INHBB MYO9A PALM2AKAP2 TIA1 HGF IGF1 MEST TAF1 SRA1 ANK3 FXYD3 ROCK2 NOS3 FKBP5 GFRA1 TGFB2 CTBP2 BCL2 SON EGLN2 NFIX EHF LSP1 EPHB4 CLU DMTF1 GEM DKK3 MCPH1 SMAD4 JMY LATS2 IRS2 MKNK2 CALD1 CAV2 ABCA1 NMT2 STRN3 NEK9 MYLIP MINK1 MXI1 KLF4 ATF1 IGF2 PISD SMAD7 TOB1 SDC2 GNS AGTR1

Column: 12859_2017_1672_MOESM2_ESM.xlsx-BRCA-related_miRSCoPPI_network-Molecular_1
Caption: contains 37076 miRNA sponge interactions (details in Additional file 1). Next, according to Step **2**  BRCA-related miRSCoPPI network. The network contains three types of interactions including 11292 miRNA sponge interactions, 10448 PPIs and 165 lncRNA-target interactions. (XLSX 361 kb)
Genes (781): CAV2 GSK3B SNX1 TIMP3 NFKB1 DACH1 CCNE2 MEIS2 ST14 DCC RRAS2 ECT2 NR1I2 MCM6 ELMO1 LDLR WFS1 MN1 INSR RBL2 GDF5 NPTX1 ITPK1 MEST ROR1 TIMP2 TOP2A LPIN1 NR4A1 ENPP1 CCR1 MYO9A IL12B PEX19 SRC RARB DTL BAG3 ADCY9 CUL4A MYO5B EIF1 EPHB4 EED LDHA HLF DDX5 ZWINT TGFA ASAH1 ABCA2 MBL2 FOXC1 DDR1 MYCBP ROCK1 JUND NFIB PTPRU CRP MBD2 CCN2 IL1A UCHL5 FOXP3 PRDX3 SOX9 BBS4 PKP1 MTUS1 CDK6 PLK4 NCOA3 DHCR7 CCNA2 CALD1 PPM1D FRK SMAD5 FOXA1 NIN DLL1 RAC2 STRBP PTPRE CKAP2 AMFR REPS2 RIT1 NPAS2 TRNT1 LRP10 AHR E2F3 LIMK2 FBXL2 SRA1 RALB FANCE ACADS MMP13 PNMA1 APBB2 VLDLR AP2B1 KLF10 YKT6 MADD RFC1 ARPC5 SASH1 BACH1 SOX10 RND3 CASP3 MMP2 SDC4 PRKDC TBL1X FANCL CARM1 GFOD1 EME1 HMGB1 SART3 MINK1 IL10 BECN1 FLNB S100B NOS3 KLK7 KLF4 SOX13 NEBL PTEN TGFB3 BNIP3 YPEL5 CCR5 WT1 FEN1 JMY RPA2 EDNRB REV1 HIF1A GCH1 CLSPN AIG1 XPA SMAD7 SRPX MLF2 CDC27 ERCC8 JAK2 TERF1 RGS5 PAX5 NCK1 BRCA1 OGG1 SIAH2 SOX8 DHX9 RAD17 NUMA1 BIRC5 SNTB2 BUB3 FGFR2 PML NASP ERCC6 PRDM2 AQP3 GRIP1 PLOD1 TRPM7 VDR HIPK1 SMAD3 MTMR4 PLK2 RGS2 DDB1 CSK WDR5 KLF5 RECK NCOA6 DSC3 NRP1 GIPC1 BRCA2 ACVR1 UBE2A ATF3 ADH1B PALM SYK SPG7 MGMT MYO3A TFDP2 LMO4 CSPG4 MCM2 GRB10 MBP CAV1 RCN1 PDPK1 GSTM2 GFRA1 TERT MKNK2 GSTM5 VAV3 TBK1 ATP7B GULP1 STMN1 LDOC1 KIF1B NRIP1 FBN1 SHC2 CEBPB LAMP3 COMT LDB2 AFF3 ICAM1 CSTF3 RAD52 BCAS3 TGM2 RGL1 ADRB2 TPD52 GATA3 MYLIP ADRB3 ADK FOXJ1 GIT2 CD82 MTF2 MET FARP2 KIF2C NEK4 LAD1 RAD1 BMP6 DSG2 CEBPG TEP1 APH1A PDGFB AQP1 SOX4 CBX3 DMC1 EHF HTRA1 FBXL7 IL1R1 SOAT1 CDK2 LRP1 CLIC4 BLCAP CAP2 PARVB GHR NEK2 PDE4B ITPR3 ANLN HMGN1 TBX2 BCL10 SSBP2 LZTS2 CENPF DLG3 NCOA1 STAT3 FBLN1 ATAD2 MDM2 MYD88 SSH3 SRP14 TBP IRS2 CD53 KIF3C HMMR POLI ABCA1 TCL1A AKT2 PEX13 HSPB8 RTN1 WDR6 HDAC1 PTN PEA15 LIMK1 TLE1 DLG1 GNS PBX1 LRIG1 KIT FEZ1 TRPS1 PPT1 SNN XBP1 PTPRJ PTPRT MDM4 TBX3 VRK2 ATF1 MCM4 BRF2 BCCIP SNAI1 BMP7 TSHR RAD51 STRN4 RASD1 RAD18 ILF3 MFAP4 CD44 AGTR1 MSH3 PSMD7 SPOP KLK6 MMP1 KCNJ3 CXCR4 BIRC3 NTRK3 REST PTGES LEPR LATS1 NUMBL FANCM ODF2L MTA1 DCTN5 CXCL2 FMR1 NRG1 CCND2 LEP CTLA4 STRN3 ACADM CLGN CD36 HDAC2 NBEA DCK DRD2 CDT1 EGF FKBP5 MTCH2 DKK1 STAT1 NOS1 ATM BID IGF1R DKK3 SMAD4 MMP15 MEF2C FOSB DMTF1 CALU GREM1 RTN4 ANK3 DAB2 FADS2 MEF2A VEGFA NCDN NOLC1 MYH9 TAF1 TLE4 FANCF CRLF3 MCM3 TPX2 GLI3 FADD CSF1R EGR2 MBD1 NCOR1 CALR SELENOP EGFR STC2 WWP1 DAPK1 PTPRF FSCN1 CCNB1 ERBB4 EFS WRN REV3L MPDZ UNC5C TRIM2 RFC3 RSU1 MMP14 GRB2 SACS TCF7 MSX1 PDCD4 CCND1 CSTF1 ADNP IRAK3 LBR LIPG IL1B PRLR TACC1 PRC1 SDC2 ROCK2 KLHL2 RBPMS FHL1 PARD3 WASF3 LSP1 PREX1 ABL2 IGF1 TERF2 EFNB1 FGL2 ACTB IL13 NOVA1 CCNE1 PSME4 MYRIP AURKA CRY2 RAB6B TESK2 KIF23 TOX3 LAMP2 SNRK TRRAP GNAI3 EGLN2 GALC SDC1 DNM1L LYN ERCC1 NQO1 BAG4 IREB2 FGFR3 IGF2 PPIF HUS1 GPX1 MPP2 GPC4 TTLL4 KIF11 POLH DOCK2 MPZL1 RCC1 PISD PKP2 CETN2 NUAK2 UBE3A TULP4 PPIA XPC APLP2 CTCFL BMPR2 PCDH1 STRAP IKZF3 MXI1 TRAF5 ETV6 RAD21 XRCC4 FAS NFIX XRCC2 FBXW7 MCPH1 ETS1 BLMH BAP1 ERBB3 TIA1 CNN1 FXR2 ENAH PAK1 CIRBP TOB1 PCBP2 TSN TNKS2 ARL3 CCN4 RARA PGM1 IRS1 MYLK2 AKAP9 KLF11 POSTN ITPR1 TLR6 RIPK1 RPA1 NEK9 FANCC GFAP LMNA SF3A3 IL23R STS EP300 INHBC MED1 GATA6 TFDP1 FOXM1 PDIA4 CCND3 CENPA XRCC5 GSTM3 CAP1 ENSA CHKA NTRK2 RUNX3 UGDH ESR2 MYCN DEK SPIB AMPD3 LASP1 FXYD3 KIF3B NMT2 CCL5 PHKG2 PTMA LZTS1 RRP1B CRIP2 ZBED4 ABCA3 IFNG IRF5 MAP1B MTRR WEE1 DDX21 E2F2 PHB1 MLH3 CCNC ACE CNBP GNA15 RHEB CLCA2 PTPRC EPHA2 TPBG ING1 NDRG1 NCOR2 EGR1 PLCG1 HEY1 GNA12 SOX12 CASP8 STK11 PER2 PIM2 NOD2 MSX2 NBN FLOT2 FANCA ERBB2 HMGB3 ATRX BCL7B HMOX1 AXIN2 PER1 APC CTCF BZW1 THRSP CD8A CNN3 ZIC1 TRAF1 RAP1B INHBA FUT8 SRPK1 ASB9 AKT1 KCTD9 PNRC1 GBP2 P2RX4 DAG1 IRAK1 BAG1 TLR4 HDGF STX1A FANCI GTF2I BBC3 BAZ2B HHEX RHOA EHMT1 SAE1 LRP2 FGF18 PNRC2 ARNT2 ALG6 NEK7 SOCS3 GPC1 HMGCL FARP1 HMGA1 BNIP2 RRBP1 DSC2 NAV1 PGK1 PTX3 DKC1 PTPRG TRAF4 TLR2 ITSN2 AXIN1 RASA1 IFRD1 THY1 IL2RB SGK3 UBE2B JUN BRAF POLK STAT6 DGCR8 RIOK3 KLF6 SON NCOA2 SRPRB INHBB ID4 PLD1 ACACA RIPK2 HYOU1 VCAM1 FBXL5 SATB1 KLK3 NFIC DRC4 CTBP2 STAC BTG2 DPP4 HIC1 TLK2 GRK6 CD68 LATS2 ELF3 CD86 OTUB1 BCL2 RGS16 NDRG2 E2F5 MYT1 NRP2 PDK3 SHC1 CDS1 CLU HGF SFRP4 E2F1 PEX12 BNC1 KCTD3 BRMS1 PARP1 ESR1 CISH SOX11 IRF1 CCN1 ABL1 PTBP2 CBX1 HDAC3 PPARA LPXN RAB31 TES FGFR1 SMAD2 RBMS1 WASF1 CHD6 GEM CREB1 LZTR1 CBLB CAMLG XRN1 WNK1 MYO6 GOSR1 LRBA ABCD3 CBS TAL1 NSF

Column: 12859_2017_1672_MOESM2_ESM.xlsx-BRCA-related_miRSCoPPI_network-Molecular_2
Genes (807): LDHA E2F5 FBXL5 NRIP1 FHL1 MYLIP SMAD5 EGR2 GSK3B GOSR1 FANCL RAD1 FAS FANCE CAP2 AURKA BLCAP MTF2 DLL1 AMPD3 GDF5 DKC1 NTRK3 STC2 VDR ECT2 TBL1X ADH1B BUB3 THY1 SELENOP DSC3 VCAM1 SMAD2 PNMA1 CLGN HHEX ANK3 SSBP2 LAMP2 HMGCL HMGB1 CCN4 MINK1 COMT XRCC3 NOVA1 EGLN2 XRCC2 IRAK1 MEFV SPG7 CBS KIT ATF1 PTMA ESR1 LBR PRDM2 IL13 ERBB4 HDAC1 PLCG1 AGTR1 LEPR GRB10 RND3 STK36 PDCD4 CBX1 GREM1 PALM2AKAP2 GPX1 NCDN TRPM7 DGCR8 TFDP2 PDK3 XRCC4 MSX1 KIF11 UGDH PKP2 DKK1 FANCI EYA2 SNN LZTS1 TIMP2 STMN1 CDS1 AQP1 MCPH1 FBXL7 DMTF1 PTPRT NTRK2 MPP2 TGM2 UCHL5 KLF6 HIPK1 TAL1 NCOR1 FANCA MYO5B IGF2 DSG2 NDRG1 POLI P2RX4 NEBL ITPK1 GFOD1 RBPMS PRDX3 DDX21 KLK7 FBXW7 RRBP1 YKT6 SOX4 TESK2 JMY ACADS CD44 BAG3 POLK STX1A KLK3 SDC1 RALB GNA12 BMP7 MCM4 DRD2 CHD6 STAT3 RFC3 HTRA1 REPS2 LIMK1 BIRC3 OTUB1 PRKDC BLMH DKK3 ATRX MET ITSN2 LEP ALG6 HMOX1 EGFR E2F3 PGM1 RHEB GBP2 MYO3A AXIN2 GSTM2 APH1A ABCA2 KCTD9 PAK1 PLEK KLHL2 RUNX3 MSH3 MED1 ABCG1 POLH GRK6 INSR JUN MYD88 PCDH8 NUAK2 MPZL1 SOX12 PALM ICAM1 MBL2 UBE2A ACVR1 WASF1 CENPA CCNC ST14 FGF18 TOP2A EIF1 ARPC5 KIF3C RIPK2 SOCS3 CBX3 LIPG NCF2 FEZ1 FLNB ARNT2 GHR STAT6 TBX2 CRIP2 SAE1 ANLN ERCC6 APC LDB2 RAD17 BACH1 ADK FSCN1 CDK2 ROCK1 MCM6 IREB2 BID E2F2 TRIM2 SNX1 LATS1 AMFR WEE1 SOAT1 PEX12 RHOH DAG1 EHMT1 E2F1 RAD52 BRCA1 AXIN1 HMGA1 XBP1 ESR2 CAV2 CD8A PPARA LIMK2 IL10 NBN CBLB SDC2 DMC1 ABL1 ODF2L TGFB3 RRP1B AKT1 EDNRB MTRR LAMP3 VRK2 TLR2 SYK NSF MTCH2 HEY1 ENAH BRF2 CTCF EPHA2 NEIL2 IRS1 LRP2 TAF1L LZTS2 ABCD3 NFKB1 TACC1 DOCK2 GIPC1 RAB31 NFIB LDOC1 FRK TLR4 MYO6 RRAS2 IRF1 CCR1 PARD3 RHOA LDLR GNS BCCIP CALU ADNP FXR2 MKNK2 CUL4A FOXJ1 DACH1 CISH PTPRG TCF7 MADD KCTD3 TPX2 CCN1 DHX9 CD86 ZIC1 NDRG2 FGFR1 SRP14 KIF2C LPIN1 ABCA3 IFRD1 DEK GULP1 TRAF4 CSF1R MCM3 SOX8 FANCF DGKQ TERF2 MFAP4 SDC4 STS IL23R TIA1 AHR XPA BAG4 STK11 IRS2 DTL NCK1 PPM1D EGR1 DDB1 PARVB LUM TFDP1 GNAI3 UBE2N DCTN5 MYH9 WNK1 MDM4 PHB1 DRC4 CHKA SACS BBC3 DDR1 CNN3 FOSB SMAD4 TLR6 INHBA GSTM3 FKBP5 PTPRF CAMLG STRN4 RBL2 LRP1 RFC1 CCND3 KIF1B FXYD3 ETV6 MGMT MEST MCM2 XRCC5 EP300 RBMS1 ATAD2 SPON1 LYN MYLK2 GRIP1 CCR5 FEN1 CETN2 CLU CREB1 MSX2 BMPR2 GFRA1 ELF3 TBK1 STAT1 PEA15 TCL1A CD53 PLD1 FARP2 PTPRJ TOB1 TPD52 CD82 CCNE1 ATF3 RPA2 CSK RGS2 PLAC8 NCOA3 WDR5 PDE4B BTG2 RAD21 REST RAC2 WWP1 CCN2 ACADM PDIA4 MEIS2 CALR BRCA2 S100B PER1 IFNG CCND2 HSPB8 BCL7B TTLL4 EED RAD50 MMP14 ROR1 NR4A1 BCAS3 MMP13 GATA3 DSG3 MBD2 PCDH1 PISD TULP4 PDGFB EME1 DDX11 MYRIP RIPK1 BNIP3 HDGF STRN3 TRAF5 PTX3 ZBED4 EHF AIG1 RAD18 JUND PTPRC STRAP MLH3 RASA1 LATS2 FBLN1 PRC1 EPHB3 BAZ2B NFIC AIF1 RAP1B FOXM1 DNM1L MXI1 NFIX PLK4 SGK3 DLG1 TGFB2 GCH1 LZTR1 IL12B GFAP ERCC8 MYO9A PLK2 CD4 TES PNRC1 PNRC2 SMAD3 NEK2 PIM2 NCOA6 KLK2 MMP15 MYCN CSTF3 GIT2 HIC1 BRAF GEM ABL2 JAK2 TRAF1 CD68 ARL3 CRLF3 KIF3B XRN1 NUMBL DAPK1 ACE TERF1 TRRAP AQP3 ADRB2 CIRBP SPOP PAX5 RARA PLCB2 CSTF1 EGF CD24 PKP1 PML IL2RB YPEL2 SOX13 IL1A STAC DHCR7 PDPK1 NAV1 KLF10 PTBP2 SRPK1 ID4 TGFA NEK4 LRP10 PPT1 PREX1 CDK6 RIOK3 RGS5 MEF2A RAD51 HIF1A TSHR KLK6 LAD1 PTEN REV1 GATA6 TRNT1 NRP2 MCF2 AKAP9 CCNE2 ACTB NUMA1 RGS16 RARB NCOR2 LRBA MBP NEK9 PRLR FBXL2 SPIB FBN1 BAP1 CCNB1 LPXN NIN CNBP CALCR MAP1B SSH3 SF3A3 BCL2 OGG1 TSN CSPG4 GRB2 BNC1 ATP7B ADCY9 ENSA RTN1 SATB1 CNN1 WRN CAV1 MEF2C ROCK2 BZW1 NEK7 MTA1 ASB9 UBE3A MTUS1 ILF3 SNAI1 HGF UBE2B IL1R1 SOX10 VIPR1 NBEA NOS3 CKAP2 VAV3 FANCM HUS1 CALD1 CRP RASD1 GPC1 PPIA CARM1 VEGFA CCNA2 RAB6B BCL10 PRKX HMMR WT1 SOX11 MMP2 FLOT2 FGL2 CEBPG HDAC2 CCND1 ERBB2 KLF4 SHC1 NQO1 CRY2 MMP1 FGFR3 NRP1 ENPP1 FOXC1 BIRC5 ACACA KLF11 CDC27 PSMD7 RCC1 KLF5 MLF2 CEBPB SHC2 IRF5 LMO4 TIMP3 POSTN DDX5 PHKG2 LRIG1 NOD2 PBX1 GLI3 SRC DCK SRPX RECK EFS FARP1 APBB2 IL1B REV3L STRBP TOX3 KIF23 GPC4 NRG1 FGFR2 COX11 HDAC3 CAP1 CCL5 MN1 PROM1 SMAD7 INHBB PTPRE NCOA2 DCC PSME4 ERCC1 MTMR4 INHBC CASP3 FUT8 NR1I2 CLSPN NASP AKT2 HLF FMR1 THRSP FOXP3 IGF1R TBX3 ATM TAF1 NPTX1 BNIP2 CTLA4 HMGN1 CDT1 CXCR4 CASP8 AP2B1 ETS1 ZWINT TRPS1 WASF3 SRA1 FADS2 TNKS2 UNC5C ITPR1 SART3 RIT1 CD36 IKZF3 TLK2 FANCC CENPF ITPR3 WFS1 TPBG PEX13 NOS1 PTGES PARP1 LSP1 SOX9 SASH1 MYCBP CLCA2 LMNA HMGB3 IGF1 RPA1 EPHB4 MYT1 PTN TERT CXCL2 TLE4 SNTB2 BBS4 FADD RTN4 MDM2 BECN1 SIAH2 DAB2 RGL1 TRPV6 BAG1 TEP1 PPIF HYOU1 GTF2I NMT2 ABCA1 CLIC4 NCOA1 MPDZ PLOD1 DSC2 PEX19 SNRK WDR6 AFF3 MBD1 SRPRB CTBP2 CTCFL YPEL5 BMP6 RSU1 PCBP2 PTPRU SON ELMO1 PGK1 VLDLR XPC ADRB3 LASP1 BRMS1 EFNB1 ERBB3 RCN1 FOXA1 PER2 DLG3 NOLC1 EVI2A TLE1 TBP SFRP4
